Paper: PMC12672548 (part 1 of 2)
Source: Rummagene, which extracts columns of genes from supplementary tables. Genes are given as human symbols even where the study used another organism, and not in the table's order.

Column: Table3.docx-0-Protein_symbol
Genes (35): ANTXR2, ASNS, BDNF, C1orf162, CELF2, CHAD, CILP2, CLEC4C, COL11A2, DNM1L, FGFBP1, FTH1, FTL, H2AC1, H2AC25, H2BC12, H2BC21, H2BC26, HPGDS, IL33R, IL36RN, LRRC15, LTO1, MDGA2, MDK, MX1, NTN1, PF4, PZP, SAA1, SAA2, SFRP5, TAPBPL, TCF12, TP53I11

Column: Table2.xlsx-Soma_limma_inf_vs_health-EntrezGeneSymbol; Table4.xlsx-AUC_INFvsHC-protein
Genes (589): ABHD10, ABHD14A, ACADVL, ACAT2, ACHE, ACOT13, ACOT8, ACOX1, ACTN2, ACYP2, ADAM22, ADAM23, ADAMTS6, ADAMTSL2, ADH6, ADH7, ADSL, ADSS1, AFM, AGFG1, AGRN, AK2, AKR1A1, AKR1B1, AKR1C4, ALDH2, ALDOA, ALKAL2, ANGPT1, ANTXR1, ANTXR2, ANXA6, AP2A2, AP2B1, APOA1, APOBEC2, APOF, APOL2, ARHGAP36, ARHGAP45, ARID3C, ASAH1, ASAH2, ASGR1, ASL, ASNS, ATG7, ATP1B2, ATP5IF1, ATP5PF, B4GALT1, B4GALT6, B4GALT7, BCHE, BCL2, BDNF, BIK, BIN2, BMP10, C1QC, C1QTNF1, C1orf162, C1orf226, C1orf56, CA10, CA11, CA3, CA6, CAB39, CACYBP, CALB2, CALCB, CAMK2B, CAMP, CAPG, CAPNS1, CAPS, CAT, CBLN4, CCN1, CDCP1, CDH17, CDH8, CDON, CELF2, CETP, CGREF1, CHAD, CHCHD10, CHI3L1, CILP, CILP2, CLEC11A, CLEC3B, CLEC7A, CLIC3, CLINT1, CLPSL1, CLSTN3, CLYBL, CNDP1, CNOT9, CNTN1, CNTN6, COA4, COL11A2, COMMD10, COPB2, COX5A, COX6A2, CPPED1, CPQ, CPXM1, CR2, CRELD1, CRP, CRTAC1, CS, CSF1, CSRP3, CST3, CTSD, CTSG, CTSV, CXCL10, CXCL13, CYB5A, CYRIB, DAB2, DBI, DCC, DCN, DCXR, DDRGK1, DDX39B, DDX6, DECR1, DEFA3, DEPP1, DLD, DLG2, DNASE1L2, DNM1L, DPY30, DR1, DUSP15, DUT, DYNLL2, ECHDC1, EDA2R, EDIL3, EEF1A1, EEF1D, EFHD2, EFNA1, EFNB3, EHD2, EHMT2, EIF3B, EIF3G, EIF4G2, EIF4H, ELANE, ELK3, ENOX1, EPHA6, EPHB3, ERH, ESM1, EWSR1, F8, FAF2, FAHD2A, FCGR1A, FCRL1, FCRL4, FGF19, FGF5, FGFBP1, FGL1, FKBP5, FLII, FLT1, FRZB, FSTL3, FTCD, FTL, FTMT, FTO, FUBP1, FURIN, G3BP1, G3BP2, GABARAP, GABARAPL1, GAL3ST2, GALNT14, GAPDH, GARS1, GATM, GBP1, GCG, GCHFR, GDF15, GDF9, GFRA1, GFRA3, GGA1, GHR, GHRL, GIP, GLUL, GNPNAT1, GOLM1, GP5, GPI, GPR37, GRB10, GRB2, GRIPAP1, GRN, GRPEL1, H1-10, H1-2, H2AC1, H2AC11, H2AC25, H2AZ1, H2BC12, H2BC21, H2BC26, H3C1, HAMP, HAVCR1, HBEGF, HDGF, HEXB, HEXIM1, HGD, HGF, HIBCH, HMGCL, HMGCS1, HNF4A, HNRNPA1, HNRNPA2B1, HNRNPD, HNRNPDL, HNRNPF, HOXC11, HPGDS, HS6ST2, HSD17B10, HSP90AA1, HSP90AB1, HSP90B1, HSPA1A, HSPA1B, HSPA2, HSPA8, HSPA9, HSPD1, HSPE1, HTRA2, ICAM2, IDH1, IDI1, IFIT3, IFNL1, IGDCC4, IGFALS, IGFBP1, IGFBP2, IGLL1, IL18, IL18BP, IL18R1, IL1RN, IL22RA1, IL33R, IL36A, IL36RN, ILF3, INHA, INS, INSR, ISG15, ITCH, ITIH3, KARS1, KHSRP, KIT, KLHL41, KNG1, KRT1, L1CAM, LAP3, LBP, LCT, LDHB, LECT2, LEP, LILRA3, LILRA4, LMNB2, LONP1, LOXL3, LPO, LRRC15, LRRC59, LRRFIP2, LST1, LTO1, LY6G6C, M1AP, MACROD2, MAFG, MAGEA4, MAGOH, MAP2K4, MAP3K11, MAT1A, MAT2B, MATN3, MAX, MB, MBNL1, MBNL2, MCL1, MCTS1, MDGA2, MDH2, MDK, ME2, MFAP4, MFRP, MLN, MMP17, MPO, MPZ, MRC2, MRPL12, MSMB, MSMP, MX1, MYBPC2, MYCBP, MYG1, MYL11, MYL3, MYL6B, MYOM2, NAALAD2, NADK, NAGK, NAGPA, NARS1, NAXE, NCKIPSD, NDUFA2, NDUFB4, NDUFV2, NECAP2, NEFL, NELFA, NGFR, NID1, NIF3L1, NMI, NNMT, NOTUM, NPPA, NTM, NTN1, NTRK2, NTS, NUCB1, NUDT16, NUDT21, NUDT5, NUDT9, NUP35, NXPH2, NXT1, OIT3, OMG, OSBP, OXCT1, OXSM, PABPC3, PALMD, PAPPA, PC, PCBD1, PCDH10, PCDH9, PCDHGA10, PCDHGA2, PCLAF, PCNA, PCYOX1, PDAP1, PDE4C, PDE5A, PDGFD, PDHX, PDIA4, PDIA6, PDLIM3, PDLIM5, PF4, PFDN2, PFN1, PGR, PI3, PLA2G12B, PLA2G2A, PLA2R1, PLAT, PLS3, PMEL, PML, PNPT1, POR, PPIF, PPM1F, PPP1CC, PPP1R10, PPP1R9B, PPP4R3A, PRDX3, PRKAR2B, PRKCZ, PRSS2, PRSS3, PRSS57, PRTN3, PSD, PSIP1, PSME2, PSPC1, PTN, PUF60, PYGB, PYGL, PZP, QPCT, RAB11B, RAD51, RANBP3, RBBP4, RBFOX2, RBL2, RBM39, RBP2, RDX, REG1A, REG1B, REG3A, RGS21, RIDA, RNASE1, RNASE6, RPL12, RPL30, RPN1, RPS10, RPS20, RRBP1, RSPO1, RTP4, S100A12, S100A13, SAA1, SAA2, SCP2, SCUBE1, SCUBE3, SEMA5B, SEPHS1, SERPINA5, SERPINB1, SERPINB3, SERPINB9, SFN, SFRP1, SFRP4, SFRP5, SHC1, SHMT1, SHMT2, SIRPB1, SLBP, SLPI, SMC3, SMOC1, SMTN, SNCG, SNRPA, SNRPG, SOD1, SOD2, SORD, SPINT1, SPP1, SRSF6, SRSF7, ST3GAL2, STARD10, STAT1, STAT3, STC1, STMN2, STX12, STX4, STX8, SUB1, SULT2B1, SUMF2, SUMO2, SUMO3, SVEP1, SYNCRIP, TAF15, TAGLN, TARS1, TBCA, TCEAL5, TCN2, TDO2, TFF1, THAP4, THBS4, TIMP1, TLL1, TLNRD1, TMED10, TMEM132D, TMOD3, TMPO, TMX3, TNFRSF1A, TNFRSF1B, TNNI2, TNNT2, TOLLIP, TPM2, TPM4, TRA2B, TRAPPC2, TSSC4, TSTD1, TTC1, TWF2, TXNDC5, TXNL4A, TXNRD1, UBE2E1, UBE2E3, UBE2Z, UBE4A, UBQLN2, UBQLN4, UFD1, UGDH, UGP2, UNG, UPP1, VAPA, VAV1, VIM, VOPP1, VPS26A, VSIG4, VTI1B, VWF, WARS1, WDR5, WFDC2, WFDC3, WNT5B, XRCC4, XRCC6, YBX1, YWHAB, YWHAH, YWHAZ, ZBP1, ZNF276

Column: Table2.xlsx-Soma_limma_noICU_vs_health-EntrezGeneSymbol
Genes (296): ABHD14A, ACAT2, ACOT8, ACTN2, ACYP2, ADAM22, ADH7, AGFG1, AGRN, AK2, AKR1B1, ALKAL2, ANTXR2, APOBEC2, APOF, APOL2, ARFGAP2, ARID3C, ATP5IF1, ATP5PF, B4GALT1, BCDIN3D, C1QC, C1QTNF1, C1orf226, C1orf56, CACYBP, CAPG, CAPS, CBLN4, CCL23, CD300A, CD48, CDCP1, CDON, CETP, CHAD, CHCHD10, CILP, CILP2, CLIC3, CLINT1, CLPSL1, CLSTN3, CNOT9, CNTN6, COA4, COL11A2, COMMD10, COPB2, CPPED1, CR2, CRELD1, CRISPLD2, CRP, CSF1, CST3, CTSV, CXCL10, DAB2, DBI, DCC, DDX39B, DDX6, DEFA3, DPY30, EBI3, EEF1D, EFHD2, EFNA1, EHD2, EIF3G, EIF4G2, EIF4H, ELK3, ERH, ESM1, EWSR1, FGL1, FHOD1, FKBP5, FTL, FTO, FUBP1, G3BP1, G3BP2, GARS1, GBP1, GCG, GDF15, GGA1, GHR, GIP, GLUL, GOLM1, GP5, GPI, GPR37, GRB10, GRB2, GRIPAP1, GRN, GRPEL1, H1-2, H2AC1, H2AC11, H2AC25, H2BC12, H2BC21, H2BC26, H3C1, HAMP, HDGF, HEXB, HEXIM1, HNRNPA1, HNRNPA2B1, HNRNPDL, HNRNPF, HPGDS, HSP90AA1, HSP90AB1, HSPA1B, HSPE1, IDI1, IFI16, IFIT3, IFNL1, IGFBP1, IGFBP2, IGLL1, IL18BP, IL18R1, IL1RN, IL33R, INHA, INS, IRF6, ISG15, KHSRP, KIFBP, KNG1, LAG3, LAP3, LBP, LCT, LILRA1, LILRA3, LMNB2, LONP1, LOXL3, LPO, LRRC59, LRRFIP2, MACROD2, MAP2K4, MAP3K11, MAT2B, MAX, MBNL1, MBNL2, MCL1, MDGA2, ME2, MGMT, MLN, MPO, MRPL12, MSMB, MX1, MYCBP, MYL11, MYL3, MYL6B, NADK, NCKIPSD, NDUFV2, NGFR, NMI, NNMT, NTS, NUCB1, NUDT16, NUDT21, NUP35, OIT3, OMG, OSBP, PAPPA, PCBD1, PCDH10, PCLAF, PCNA, PCYOX1, PDE4C, PDE5A, PDIA4, PDLIM3, PDLIM5, PFN1, PGR, PNPT1, PPP1CC, PPP1R10, PPP4R3A, PRTN3, PSIP1, PTN, PUF60, PYGB, PYGL, PZP, RANBP3, RBBP4, RBL2, RBP2, RBPMS2, RGS21, RIDA, RNASE1, RNASE6, RPL12, RPL30, RPN1, RTP4, S100A12, S100A13, SAA1, SAA2, SCP2, SEMA5B, SEPHS1, SERPINA5, SERPINB1, SERPINB9, SHC1, SIRPB1, SLBP, SLPI, SMC3, SMOC1, SMTN, SNUPN, SORD, SRSF6, SRSF7, SSBP1, ST3GAL2, STARD10, STAT1, STAT3, STMN2, STX8, SUMO2, SUMO3, SVEP1, TAF15, TARS1, TBCA, TCEAL5, TCN2, TMED10, TMOD3, TMPO, TNFAIP6, TNFRSF1A, TNFRSF1B, TNNI2, TNNT2, TPM4, TRA2B, TRAPPC2, TSTD1, TTC1, TWF2, TXNL4A, UBE2E1, UBQLN2, UBQLN4, UFD1, UGDH, VAPA, VAV1, VIM, VPS26A, VSIG4, VTI1B, VWF, WFDC2, WNT5B, XRCC4, YWHAB, YWHAG, YWHAH, YWHAZ, ZBP1

Column: Table2.xlsx-Soma_limma_ICU_vs_health-EntrezGeneSymbol
Genes (1192): A2M, A4GALT, AADAT, ABHD10, ABHD14A, ACADS, ACADVL, ACAT1, ACAT2, ACE, ACHE, ACOT13, ACOT8, ACOX1, ACP7, ACTN1, ACTN2, ACY1, ACYP2, ADA, ADAM22, ADAM23, ADAMDEC1, ADAMTS1, ADAMTS13, ADAMTS6, ADAMTSL2, ADCYAP1, ADCYAP1R1, ADGRB2, ADGRE2, ADH1C, ADH6, ADSL, ADSS1, ADSS2, AFM, AGO3, AGRN, AGXT, AHCY, AHSP, AIP, AK2, AKR1A1, AKR1B1, AKR1B10, AKR1C4, ALDH1A1, ALDH1A3, ALDH2, ALDOA, ALDOB, ALG2, ALKAL2, ALOX15B, ALOX5, ANAPC10, ANGPT1, ANGPT2, ANGPT4, ANGPTL4, ANTXR1, ANTXR2, ANXA6, AP1B1, AP2A2, AP2B1, APEX1, APOA1, APOA4, APOBEC2, APOC3, APOF, APOL2, ARF5, ARHGAP1, ARHGAP36, ARHGDIB, ARID3C, ASAH1, ASAH2, ASB13, ASB9, ASGR1, ASL, ASNS, ASRGL1, ATG4B, ATG7, ATP1B1, ATP1B2, ATP5IF1, ATP5PF, AXIN2, B2M, B3GAT1, B3GNT8, B4GALT1, B4GALT6, B4GALT7, BAD, BCAT2, BCHE, BCL2, BCL2L1, BCL7A, BDNF, BIK, BIN2, BMP1, BMP10, BMP4, BMP5, BOC, BOLA3, BPNT2, BSG, BST1, C1QC, C1QL2, C1QL3, C1QTNF1, C1R, C1orf162, C1orf56, CA10, CA11, CA13, CA3, CA6, CA9, CAB39, CABP2, CABP7, CACNA2D3, CALB2, CALCB, CAMK2B, CAMP, CAND1, CAPG, CAPNS1, CAPS, CAPZA1, CARS1, CASP14, CAT, CBLIF, CBLN1, CBLN2, CBLN4, CCDC107, CCDC92, CCK, CCL11, CCL27, CCL3L1, CCL5, CCL7, CCN1, CCS, CCT7, CD109, CD160, CD1B, CD226, CD36, CD4, CD47, CD79A, CD8B, CD96, CDC42BPB, CDCP1, CDH10, CDH11, CDH17, CDH20, CDH3, CDH5, CDH8, CDON, CEACAM4, CELF2, CEP76, CETP, CFHR4, CFP, CGREF1, CHAD, CHCHD10, CHI3L1, CHL1, CHMP4A, CHST6, CIB1, CILP, CILP2, CLEC11A, CLEC3B, CLEC4C, CLEC7A, CLIC3, CLINT1, CLK2, CLPS, CLPSL1, CLSTN3, CLTA, CLYBL, CMA1, CNDP1, CNEP1R1, CNOT9, CNTN1, CNTN3, CNTN4, CNTN6, COA4, COL11A2, COL13A1, COL23A1, COL5A1, COL6A1, COLEC11, COMMD1, COMMD10, COPB2, COPE, COQ6, COX5A, COX6A2, CP, CPA1, CPB1, CPPED1, CPQ, CPXM1, CR2, CRABP2, CRELD1, CRK, CRKL, CRP, CRTAC1, CRYZ, CS, CSF1, CSGALNACT2, CSNK1A1L, CSRP3, CST3, CST6, CSTB, CTRB1, CTSD, CTSG, CTSH, CTSV, CXCL10, CXCL13, CXCL14, CXCL16, CXCL17, CXCL8, CYB5A, CYB5R2, CYB5R3, CYRIB, DAO, DBI, DBT, DCC, DCN, DCPS, DCTPP1, DCXR, DDRGK1, DDX39B, DDX46, DDX6, DECR1, DEFA3, DEFA5, DEFB132, DEFB135, DEPP1, DKK2, DLD, DLG2, DNAJB8, DNASE1L2, DNER, DNM1L, DPY30, DR1, DSG1, DSG4, DTNA, DUSP15, DUSP3, DUT, DYNLL2, ECHDC1, ECHS1, ECI1, ECRG4, EDA2R, EDAR, EDC4, EDIL3, EEF1A1, EEF1AKMT1, EEF1D, EEF1G, EEF2K, EFEMP1, EFHD2, EFNA1, EFNB3, EGFLAM, EGFR, EHD2, EHD3, EHD4, EHMT2, EIF3B, EIF3G, EIF4G1, EIF4G2, EIF4H, ELANE, ELAVL2, ELK3, EMC2, ENG, ENO1, ENOX1, ENPEP, ENPP5, ENPP7, EPHA4, EPHA6, EPHB3, EPS15L1, ERAP1, ERBB3, ERH, ERP29, ESM1, EVI2A, EWSR1, EXOSC8, EZR, F7, F8, FABP9, FAF2, FAH, FAHD1, FAHD2A, FAIM, FAM171A1, FAM241A, FAP, FASLG, FASN, FBLN7, FBP1, FCER1A, FCGR1A, FCRL1, FCRL4, FETUB, FGF12, FGF19, FGF5, FGFBP1, FGFBP3, FGL1, FKBP5, FLII, FLNA, FLT1, FLT4, FMOD, FN3K, FOLH1, FOXRED1, FRZB, FSTL3, FTL, FTMT, FTO, FUBP1, FURIN, FXYD6, G3BP1, G3BP2, GABARAP, GABARAPL1, GABBR2, GAL3ST1, GAL3ST2, GALNT14, GALNT16, GAPDH, GARS1, GATAD1, GATM, GBP1, GBP5, GCDH, GCG, GCHFR, GDF15, GDF9, GDI2, GFER, GFRA1, GFRA3, GGA1, GHR, GHRL, GIP, GLUL, GM2A, GNPNAT1, GOLM1, GOLPH3, GOSR2, GOT2, GP5, GPD1L, GPI, GPNMB, GPR135, GPT, GRB10, GRB2, GREM1, GRIA4, GRID2, GRN, GRPEL1, GSN, GSS, H1-10, H1-2, H2AC1, H2AC11, H2AC25, H2AZ1, H2BC12, H2BC21, H2BC26, H3C1, HADH, HAMP, HARS1, HAVCR1, HBEGF, HCAR2, HCLS1, HDGF, HDGFL3, HDHD2, HEXB, HEXIM1, HGD, HGF, HIBCH, HINT1, HLA-G, HMGA2, HMGCL, HMGCS1, HMOX1, HMOX2, HNF4A, HNRNPA1, HNRNPA2B1, HNRNPD, HNRNPDL, HNRNPF, HNRNPK, HORMAD2, HOXC11, HPGDS, HPRT1, HRG, HS2ST1, HS6ST2, HSD11B1, HSD17B10, HSP90AA1, HSP90AB1, HSP90B1, HSPA1A, HSPA1B, HSPA2, HSPA5, HSPA8, HSPA9, HSPB3, HSPD1, HSPE1, HSPG2, HTN3, HTRA1, HTRA2, IAPP, ICAM2, ICAM3, ID2, IDH1, IDI1, IFNA8, IFNAR1, IFNL1, IFNL2, IFNL3, IGDCC4, IGF1R, IGFALS, IGFBP1, IGFBP2, IGFBP4, IGLL1, IL17RA, IL17RE, IL18, IL18BP, IL18R1, IL1R1, IL1RN, IL21R, IL22RA1, IL27RA, IL2RB, IL2RG, IL33R, IL34, IL36A, IL36RN, IL37, ILF3, INA, INHA, INS, INSR, IP6K2, IRF4, ISG15, ISL1, ISLR2, ITCH, ITGA2, ITGB7, ITIH3, JAM3, KARS1, KCNIP3, KCTD15, KCTD2, KCTD6, KDF1, KDR, KHDRBS2, KHSRP, KIAA2013, KIT, KITLG, KL, KLHL41, KLK10, KLK12, KLK13, KLK14, KLK6, KLK7, KLK8, KLKB1, KLRB1, KMO, KNG1, KRT1, KRT14, L1CAM, LACTB2, LAP3, LASP1, LBP, LCN10, LCN2, LCT, LDHA, LDHB, LECT2, LEFTY2, LEMD1, LEP, LIFR, LILRA3, LILRA4, LIN7C, LIPN, LMNB2, LONP1, LPL, LPO, LRATD2, LRFN2, LRFN4, LRFN5, LRIG1, LRIG3, LRPAP1, LRRC15, LRRC4, LRRC4B, LRRC4C, LRRC59, LRRFIP2, LSM3, LST1, LTBR, LTO1, LY6G6C, LY75, LYPD3, M1AP, MACROD2, MAFG, MAGEA10, MAGEA4, MAGOH, MAK16, MANSC4, MAP2K4, MAP3K11, MAP4K1, MAPK14, MAPRE1, MAT1A, MATK, MATN3, MAX, MB, MBD1, MBD4, MCCD1, MCL1, MCTS1, MDGA1, MDGA2, MDH1, MDH2, MDK, ME1, ME2, MED1, MED20, METAP1, METAP2, METTL3, MFAP4, MFGE8, MFRP, MGAT3, MLX, MME, MMP17, MMP19, MPO, MPZ, MPZL2, MRC1, MRC2, MRPL1, MRPL12, MRPL38, MRPS14, MSI2, MSMP, MTHFS, MTRFR, MUCL1, MUTYH, MX1, MXI1, MYBPC2, MYCBP, MYG1, MYL11, MYL12A, MYL3, MYL6B, MYL7, MYL9, MYOC, MYOM2, MZF1, NAAA, NAALAD2, NADK, NAGK, NAGLU, NAGPA, NAP1L4, NAPA, NARS1, NAXE, NCAM2, NCAN, NCF4, NCKIPSD, NDUFA2, NDUFB4, NDUFV2, NECAB1, NECAP2, NEFL, NELFA, NFKBIE, NGFR, NID1, NIF3L1, NIPSNAP3B, NIT2, NKD2, NMI, NMS, NNAT, NNMT, NOG, NOTUM, NPPA, NPTN, NPTX2, NPTXR, NPW, NRL, NSL1, NTM, NTN1, NTRK2, NTS, NUCB1, NUCLEOLIN, NUDT16, NUDT21, NUDT5, NUDT9, NUP35, NXPH2, NXT1, OAT, OIT3, OLA1, OLR1, OMG, OPCML, OSBP, OTC, OXCT1, OXSM, PABPC3, PABPC4, PACSIN1, PAICS, PALMD, PAPPA, PARK7, PARVA, PC, PCBD1, PCDH10, PCDH12, PCDH9, PCDHAC2, PCDHGA10, PCDHGA12, PCDHGA2, PCNA, PCYOX1, PDAP1, PDE1A, PDE4C, PDE5A, PDGFA, PDGFC, PDGFD, PDHX, PDIA4, PDIA6, PDK1, PDLIM3, PDLIM5, PDXP, PEBP1, PENK, PES1, PEX14, PF4, PFDN2, PFKFB3, PFN1, PGAM1, PGAM2, PGLS, PGLYRP2, PGR, PHYHIPL, PI3, PKN2, PLA2G10, PLA2G12A, PLA2G12B, PLA2G2A, PLA2G5, PLA2G7, PLA2R1, PLAC8L1, PLAT, PLEKHA3, PLG, PLOD3, PLS3, PLXNA1, PLXNA4, PLXNC1, PMEL, PML, PMM1, PNLIPRP1, PNPT1, POLR1C, POMGNT2, POMK, POP7, POR, POU6F1, PPA2, PPIF, PPIG, PPIL2, PPM1F, PPP1CC, PPP1R10, PPP1R8, PPP1R9B, PPP2R3A, PPP3R2, PPP4R3A, PRDX3, PRG3, PRKAR1B, PRKAR2B, PRKCQ, PRKCZ, PRMT1, PRMT2, PRND, PROC, PROCR, PRPF19, PRSS2, PRSS22, PRSS27, PRSS3, PRSS57, PRTG, PRTN3, PRXL2A, PSAPL1, PSD, PSD2, PSIP1, PSMA2, PSMA5, PSMA6, PSMB9, PSME1, PSME2, PSPC1, PTGES3, PTGFRN, PTGS2, PTH1R, PTN, PTPA, PTPN6, PTPRD, PTPRR, PUF60, PUS7, PYCARD, PYGB, PYGL, PZP, QDPR, QPCT, QPCTL, QSOX1, RAB11B, RAB17, RAB27A, RAB33A, RAB3A, RABL6, RAD51, RAET1L, RALA, RALYL, RANBP3, RBBP4, RBFOX2, RBL2, RBM23, RBM39, RBP2, RDX, RECQL, REG1A, REG1B, REG3A, REG3G, REG4, RELL2, RER1, RFC4, RFFL, RFPL3, RGS1, RGS13, RGS19, RGS21, RGS8, RHOA, RIDA, RIPK1, RNASE1, RNASE6, RNF31, ROBO2, ROR1, RP2, RP9, RPIA, RPL12, RPL30, RPP30, RPS10, RPS12, RPS20, RPS25, RPS27A, RPSA, RRBP1, RSPO1, RSPO3, RTN4RL1, RTP4, RUNX3, RWDD1, S100A12, S100A13, SAA1, SAA2, SAMD12, SAMD4B, SBDS, SCG5, SCLY, SCO1, SCP2, SCUBE1, SCUBE3, SEC14L4, SEMA3E, SEMA5B, SEPHS1, SEPTIN1, SERPINA4, SERPINA5, SERPINB1, SERPINB13, SERPINB3, SERPINB9, SF1, SFN, SFRP1, SFRP4, SFRP5, SH3PXD2B, SHC1, SHH, SHMT1, SHMT2, SIGLEC11, SIRPA, SIRPB1, SIRT1, SIX6, SKA1, SLBP, SLC22A16, SLC26A11, SLC26A7, SLC30A3, SLFNL1, SLPI, SMC3, SMOC1, SMTN, SNCG, SNN, SNRPA, SNRPC, SNRPG, SNX7, SOD1, SOD2, SORCS2, SORD, SPI1, SPINT1, SPON1, SPP1, SRSF6, SRSF7, ST3GAL2, ST6GAL2, ST6GALNAC2, ST6GALNAC5, STARD10, STAT1, STAT3, STAT5A, STC1, STMN2, STX10, STX12, STX4, STX8, SUB1, SULT2A1, SULT2B1, SULT4A1, SUMF2, SUMO2, SUMO3, SVBP, SVEP1, SYNCRIP, SYT6, TACC3, TAF10, TAF15, TAF8, TAGLN, TAPBPL, TARS1, TBCA, TBK1, TCEAL5, TCF12, TCL1B, TCTN2, TDO2, TFF1, TFIP11, TGM2, THAP11, THAP4, THBS4, TIGIT, TIMM13, TIMM8A, TIMP1, TJP1, TKFC, TKT, TLL1, TLNRD1, TMED10, TMEM132C, TMEM132D, TMEM221, TMPO, TMPRSS15, TMX2, TMX3, TNFRSF1A, TNFRSF1B, TNFRSF8, TNFSF10, TNFSF4, TNNI2, TNNT2, TNXB, TOLLIP, TOM1L2, TOMM20L, TP53I11, TP53I13, TP53I3, TPI1, TPM2, TPM4, TPP1, TRA2B, TRADD, TRAF1, TRAPPC6B, TRIM3, TRMT61B, TSSC4, TSTD1, TTN, TWF1, TWF2, TXNDC12, TXNDC5, TXNIP, TXNL4A, TXNRD1, TYMP, TYRP1, UBE2D1, UBE2E1, UBE2E3, UBE2L3, UBE2Z, UBE4A, UBQLN2, UBQLN4, UBXN4, UCMA, UFD1, UGDH, UGP2, ULBP3, UNC45A, UNC5D, UNG, UPP1, USP5, UTS2B, VAC14, VAPA, VARS1, VAV1, VEGFC, VIM, VOPP1, VPS26A, VPS28, VSIG4, VTI1B, VWA1, VWA2, VWC2, VWF, WARS1, WDR48, WDR5, WFDC2, WFDC3, WNT10A, WNT5B, XPO5, XRCC4, XRCC6, YAP1, YBX1, YWHAB, YWHAH, YWHAQ, YWHAZ, ZAP70, ZBP1, ZFAND3, ZKSCAN7, ZNF230, ZNF264, ZNF276, ZNF329, ZNF483, ZWILCH

Column: Table2.xlsx-Soma_limma_ICU_vs_noICU-EntrezGeneSymbol; Table4.xlsx-AUC_ICUvsNONICU-protein
Genes (538): AADAT, ABHD10, ACADVL, ACAT1, ACAT2, ACHE, ACY1, ADA, ADAM23, ADAMDEC1, ADAMTS1, ADAMTS13, ADAMTSL1, ADAMTSL2, ADGRE2, ADH6, ADSS1, ADSS2, AHSP, AKR1A1, AKR1B10, ALDH1A1, ALDH2, ALDOA, ALG2, ALKAL2, ANGPT4, ANGPTL4, ANTXR2, AP1B1, AP2B1, APOA1, APOA4, ARHGAP36, ARL2, ASAH1, ASB13, ASL, ASNS, ATP1B1, ATP1B2, ATP1B3, ATP1B4, ATP5IF1, ATP5PF, AXIN2, B2M, B3GNT8, B4GALT6, BCAT2, BCDIN3D, BCL2, BIK, BMP10, BPNT2, BSG, C1QL3, C1orf162, C1orf56, CA11, CA3, CA6, CABP7, CAMP, CAND1, CAPNS1, CARD18, CASP14, CBLIF, CBLN4, CCDC92, CCK, CCL11, CCL7, CCS, CD160, CD4, CD47, CD8B, CDC25A, CDC42BPB, CDH11, CDH17, CDH8, CELF2, CETP, CFL2, CFP, CHAD, CHI3L1, CHIT1, CILP, CILP2, CLEC4C, CLEC7A, CLIC1, CLK2, CLPS, CLSTN3, CLYBL, CNEP1R1, COL11A2, COL23A1, COL5A1, COMMD1, COQ6, COX5A, CP, CPQ, CR2, CRABP2, CRISPLD2, CRTAC1, CS, CSRP1, CTSG, CXCL2, CXCL3, CXCL6, CYB5A, CYSRT1, DAO, DAPP1, DBI, DBT, DCC, DCN, DCXR, DECR1, DEFB132, DEFB4A, DKK2, DLD, DLX2, DNASE1L2, DNM1L, DPY30, DPYSL2, DYNLL2, EBI3, ECHDC1, ECHS1, ECI1, EEF1A1, EEF1AKMT1, EFNB3, EHD4, EHMT2, ELAVL2, ELK3, EMC2, ENOX1, EPHA6, ERAP1, ERP29, EWSR1, EZR, F7, FAHD2A, FAIM, FAM241A, FAM3D, FASN, FCER1A, FCGR1A, FCGR2A, FCGR2B, FCRL4, FETUB, FGF23, FGF5, FGFBP1, FGFBP3, FH, FLNA, FLT1, FLT4, FN1, FOLH1, FRZB, FUBP1, FURIN, FXYD6, G3BP2, GABARAP, GABARAPL1, GAL3ST2, GALNT14, GALNT16, GAPDH, GARS1, GBP5, GCHFR, GDF9, GEMIN7, GET3, GFRA1, GFRA3, GHRL, GLUL, GOLPH3L, GOSR2, GOT2, GPD1L, GPR135, GPT, GPX3, GREM1, GRPEL1, GSS, GSTA2, H2AC1, H2AC11, H2AC25, H2AZ1, H2BC12, H2BC21, H2BC26, H3C1, HDHD2, HGF, HIBCH, HLA-G, HMGCL, HMOX2, HNF4A, HNRNPA1, HNRNPA2B1, HNRNPH1, HORMAD2, HOXA11, HOXC11, HPGDS, HPRT1, HSD11B1, HSD17B10, HSP90AA1, HSP90AB1, HSP90B1, HSPA2, HSPA9, HSPB3, HSPD1, HSPE1, HTN3, HTRA2, IAPP, ICAM2, IDH1, IGLL1, IL12B, IL17RA, IL17RE, IL18, IL1R1, IL1R2, IL21R, IL22RA1, IL27RA, IL33R, IL34, IL36RN, INHBB, INSR, IP6K2, IRF4, ITLN1, IZUMO4, KCTD15, KCTD2, KIRREL2, KIT, KL, KLK10, KLK12, KLK13, KLK14, KLK3, KLK6, KLK8, KNG1, KRT1, KRT14, L1CAM, LAG3, LBP, LCN10, LCT, LDHA, LDHB, LECT2, LEFTY2, LIFR, LIN7C, LMNB2, LONP1, LPL, LRPAP1, LRRC15, LRRC4, LRRC4B, LRRC59, LST1, LTBR, LTO1, LY75, M1AP, MAK16, MAN2B2, MAP2K4, MAP3K11, MAPRE3, MATK, MB, MCTS1, MDGA2, MDH1, MDK, ME1, ME2, MED1, MED20, MEGF10, MEIG1, METTL26, MFAP3, MFAP4, MFGE8, MFRP, MLN, MLX, MME, MMP17, MPZL2, MRPL12, MRPS14, MTRFR, MUL1, MXI1, MYG1, MYL9, MYOC, MZF1, NAAA, NAALAD2, NADK, NAGPA, NAXE, NCAM2, NCAN, NDUFA2, NDUFB4, NDUFV2, NECAB1, NID1, NNAT, NPPA, NPTN, NPTXR, NPW, NR0B2, NSL1, NTM, NTN1, NTRK2, NTS, NUCB1, NUDT5, NUDT9, NUP35, NXPH2, OAT, OIT3, OLR1, OTC, OXSM, PACSIN1, PALMD, PC, PCDH9, PCDHGA10, PDE1A, PDGFC, PDHX, PDIA4, PDIA6, PEBP1, PENK, PGAM2, PGR, PKN2, PLA2G10, PLA2G12B, PLA2G2A, PLAC8L1, PLS3, PLXNA1, PLXNC1, PMEL, PNPT1, POLR1C, POMK, POP7, POU6F1, PPA2, PPID, PPIF, PPIG, PPP3R2, PRDX3, PRG3, PRIM1, PRKCZ, PRMT1, PRMT2, PRND, PRSS2, PSD, PSD2, PSMA2, PSMA5, PSMA6, PSME2, PTCHD3, PTGES3, PTN, PTPRD, PYGL, QDPR, RAB11B, RAD51, RBBP4, RBFOX2, RBM39, RBP2, RDX, REG1A, REG3A, REG4, RER1, REXO2, RFC4, RGS13, RIPK1, ROBO2, ROR1, RPS10, RPS12, RPS27A, RRBP1, SCG5, SCGB3A1, SCUBE3, SEPTIN1, SERPINH1, SFRP1, SFRP5, SFTPD, SHMT1, SHMT2, SIGLEC14, SIRT1, SIX6, SKA1, SLC22A16, SLC26A11, SLC26A7, SLC30A3, SLFNL1, SLITRK3, SMOC1, SNUPN, SNX7, SOD1, SPINT1, SPP1, SRM, ST6GALNAC2, STAT5A, SUB1, SULT4A1, SVEP1, SYNCRIP, SYT6, TAF10, TAF15, TAPBPL, TCF12, TCL1B, TDO2, TFIP11, TGM2, THAP11, TIMM8A, TJP1, TLL1, TLNRD1, TMIGD2, TMPO, TMPRSS15, TMX2, TMX3, TNNT2, TOM1L2, TOMM20L, TP53I11, TP53I3, TPI1, TPM2, TPSAB1, TRADD, TRAF1, TRMT61B, TXNIP, TXNL1, TXNRD1, UBXN4, UGP2, UMOD, UNC5D, UNG, UPP1, VARS1, VIM, VPS28, VSIG4, VWC2, VWF, WFDC3, WNT10A, WNT10B, WNT5B, XPO5, XRCC6, YBX1, YWHAB, ZNF276, ZWILCH
